Paper: PMC4771175 (part 18 of 21)
Source: Rummagene, which extracts columns of genes from supplementary tables. Genes are given as human symbols even where the study used another organism, and not in the table's order.

Column: pcbi.1004765.s016.xlsx-A_Reactome_gene_lists-Unnamed_546
Genes (14): EIF4E, EP300, IFNA1, OR11H6, OR4D10, PARP1, POLR2H, PRKCD, PSMD3, RILP, RPS5, SDC1, TPCN2, ZNF782

Column: pcbi.1004765.s016.xlsx-A_Reactome_gene_lists-Unnamed_547
Genes (14): EIF4EBP1, EPHX1, IFNA10, OR11H7, OR4D11, PAX6, POLR2K, PRKRA, PSMD4, RIPK2, RPS6, SEC23A, TPR, ZNF785

Column: pcbi.1004765.s016.xlsx-A_Reactome_gene_lists-Unnamed_548
Genes (14): EIF4G1, EPHX2, IFNA14, OR11L1, OR4D2, PCGF2, POLR2L, PRMT5, PSMD5, RNF111, RPS6KB2, SEC24A, TRDN, ZNF786

Column: pcbi.1004765.s016.xlsx-A_Reactome_gene_lists-Unnamed_549
Genes (14): ELK1, EPM2A, IFNA16, OR12D2, OR4D5, PCSK1, POLR3A, PRPF19, PSMD6, RNF123, RPS7, SEC24B, TRPA1, ZNF79

Column: pcbi.1004765.s016.xlsx-A_Reactome_gene_lists-Unnamed_550
Genes (14): ELMO1, IFNA17, OR12D3, OR4D6, PCSK2, POLR3B, PRPF4, PSMD7, RNF138, RPS8, SEC24C, SELENOI, TRPC1, ZNF790

Column: pcbi.1004765.s016.xlsx-A_Reactome_gene_lists-Unnamed_551
Genes (14): ELMO2, ERCC2, IFNA2, OR13A1, OR4D9, PDIA3, POLR3C, PRPF6, PSMD8, RNF14, RPS9, SEC24D, TRPC3, ZNF791

Column: pcbi.1004765.s016.xlsx-A_Reactome_gene_lists-Unnamed_552
Genes (14): EP300, ESD, IFNA21, OR13C2, OR4E1, PDIA5, POLR3D, PRPF8, PSMD9, RNF144B, RPSA, SGMS1, TRPC4, ZNF792

Column: pcbi.1004765.s016.xlsx-A_Reactome_gene_lists-Unnamed_553
Genes (13): EPN1, ESRRA, IFNA4, OR13C3, OR4E2, PDIA6, POLR3E, PSMA1, PSME1, RNF182, SGMS2, TRPC4AP, ZNF793

Column: pcbi.1004765.s016.xlsx-A_Reactome_gene_lists-Unnamed_554
Genes (13): EPS15, ETFA, IFNA5, OR13C4, OR4F15, PFDN1, POLR3F, PSMA2, PSME2, RNF19B, SGPL1, TRPC5, ZNF799

Column: pcbi.1004765.s016.xlsx-A_Reactome_gene_lists-Unnamed_555
Genes (14): EPS15L1, ETFB, IFNA6, OR13C5, OR4F17, PFDN2, POLR3G, PSMA3, PSME3, RNF220, SDC1, SGPP1, TRPC6, ZNF804B

Column: pcbi.1004765.s016.xlsx-A_Reactome_gene_lists-Unnamed_556
Genes (14): ERBB2, ETFDH, IFNA7, OR13C8, OR4F21, PFDN4, POLR3GL, PSMA4, PSME4, RNF25, SDC2, SGPP2, TRPC7, ZNF839

Column: pcbi.1004765.s016.xlsx-A_Reactome_gene_lists-Unnamed_557
Genes (13): ERBIN, ETHE1, IFNA8, OR13C9, OR4F3, PFDN5, POLR3H, PSMA5, PSMF1, RNF34, SDC3, SIN3A, TRPM1

Column: pcbi.1004765.s016.xlsx-A_Reactome_gene_lists-Unnamed_558
Genes (13): ERBB3, ETNK1, IFNAR1, OR13D1, PFDN6, POLR3K, PSMA6, PSPN, RNF4, SDC4, SIN3B, TRPM2, ZNF860

Column: pcbi.1004765.s016.xlsx-A_Reactome_gene_lists-Unnamed_559
Genes (14): ERBB4, ETNK2, IFNAR2, OR13F1, OR4F5, PGA3, PLPP4, PSMA7, PTF1A, RNF41, SEH1L, SLC10A1, TRPM3, ZNF92

Column: pcbi.1004765.s016.xlsx-A_Reactome_gene_lists-Unnamed_560
Genes (14): ERCC6L, ETNPPL, IFNB1, OR13G1, OR4F6, PGA4, PLPP5, PSMA8, PTK2, RNF6, SEL1L, SLC10A2, TRPM4, ZNF99

Column: pcbi.1004765.s016.xlsx-A_Reactome_gene_lists-Unnamed_561
Genes (13): EREG, EXT1, IFNG, OR13H1, OR4K1, PGA5, PPP2CA, PSMB1, PTPN11, RPS27A, SLC25A1, TRPM5, ZSCAN25

Column: pcbi.1004765.s016.xlsx-A_Reactome_gene_lists-Unnamed_562
Genes (14): ERLEC1, EXT2, IFNGR1, OR13J1, OR4K13, PGAP1, PPP2CB, PSMB10, PTPRA, RPS6KB2, SFTPA1, SLC25A17, TRPM6, ZSCAN32

Column: pcbi.1004765.s016.xlsx-A_Reactome_gene_lists-Unnamed_563
Genes (13): ESR1, FA2H, IFNGR2, OR14A16, OR4K14, PGM3, PPP2R1A, PSMB11, PTPRC, SAR1B, SFTPA2, SLC25A20, TRPM7

Column: pcbi.1004765.s016.xlsx-A_Reactome_gene_lists-Unnamed_564
Genes (12): ETV4, FAAH, OR14A2, OR4K15, PHC1, PPP2R1B, PSMB2, RAC1, SEC13, SFTPB, SLC27A1, TRPM8

Column: pcbi.1004765.s016.xlsx-A_Reactome_gene_lists-Unnamed_565
Genes (12): EVC, FAAH2, OR14C36, OR4K17, PHC2, PPP2R5A, PSMB3, RAC2, SEC23A, SFTPC, SLC27A2, TRPV1

Column: pcbi.1004765.s016.xlsx-A_Reactome_gene_lists-Unnamed_566
Genes (12): EVC2, FABP1, OR14I1, OR4K2, PHC3, PPP2R5B, PSMB4, RAF1, SEC24A, SFTPD, SLC27A5, TRPV2

Column: pcbi.1004765.s016.xlsx-A_Reactome_gene_lists-Unnamed_567
Genes (12): EVL, FABP12, OR14J1, OR4K3, PIAS1, PPP2R5C, PSMB5, RANBP9, SEC24B, SHC1, SLC44A1, TRPV3

Column: pcbi.1004765.s016.xlsx-A_Reactome_gene_lists-Unnamed_568
Genes (12): F11R, FABP2, OR14K1, OR4K5, PIAS2, PPP2R5D, PSMB6, RAP1A, SEC24C, SHH, SLC44A2, TRPV4

Column: pcbi.1004765.s016.xlsx-A_Reactome_gene_lists-Unnamed_569
Genes (12): F2, FABP3, OR14L1, OR4L1, PIAS4, PPP2R5E, PSMB7, RAP1B, SEC24D, SKP1, SLC44A3, TRPV5

Column: pcbi.1004765.s016.xlsx-A_Reactome_gene_lists-Unnamed_570
Genes (12): F2R, FABP4, OR1A1, OR4M1, PIGA, PPP3CA, PSMB8, RAPGEF2, SEC31A, SLC25A4, SLC44A4, TRPV6

Column: pcbi.1004765.s016.xlsx-A_Reactome_gene_lists-Unnamed_571
Genes (13): F2RL1, FABP5, IGH, OR1A2, OR4M2, PIGB, PPP3CB, PSMB9, RASA1, SEC61A1, SLC25A5, SLC44A5, TSC22D3

Column: pcbi.1004765.s016.xlsx-A_Reactome_gene_lists-Unnamed_572
Genes (12): F2RL2, FABP6, OR1B1, OR4N2, PIGC, PPP3R1, PSMC1, RASA2, SEC61A2, SLC25A6, SLCO1A2, TTYH1

Column: pcbi.1004765.s016.xlsx-A_Reactome_gene_lists-Unnamed_573
Genes (12): F2RL3, FABP7, OR1C1, OR4N4, PIGF, PPP5C, PSMC2, RASA3, SEC61B, SLCO1B1, SMAD2, TTYH2

Column: pcbi.1004765.s016.xlsx-A_Reactome_gene_lists-Unnamed_574
Genes (12): FABP5, FABP9, OR1D2, OR4N5, PIGG, PRKACA, PSMC3, RASA4, SEC61G, SLCO1B3, SMAD3, TTYH3

Column: pcbi.1004765.s016.xlsx-A_Reactome_gene_lists-Unnamed_575
Genes (12): FADD, FADS1, OR1D4, OR4P4, PIGH, PRKACB, PSMC4, RASAL1, SELL, SMAD4, SMARCD3, TUSC3

Column: pcbi.1004765.s016.xlsx-A_Reactome_gene_lists-Unnamed_576
Genes (12): FADS2, FAM13A, OR1D5, OR4Q2, PIGK, PRKACG, PSMC5, RASAL2, SH2D1A, SMPD1, SNAP25, UBA52

Column: pcbi.1004765.s016.xlsx-A_Reactome_gene_lists-Unnamed_577
Genes (12): FAH, FAM13B, OR1E1, OR4Q3, PIGL, PRKAR1A, PSMC6, RASAL3, SH2D1B, SMPD2, SNW1, UBB

Column: pcbi.1004765.s016.xlsx-A_Reactome_gene_lists-Unnamed_578
Genes (12): FAS, OR1E2, OR4S1, PIGM, PRKAR1B, PRXL2B, PSMD1, RASGEF1A, SH3GL2, SMPD3, SOS1, UBC

Column: pcbi.1004765.s016.xlsx-A_Reactome_gene_lists-Unnamed_579
Genes (11): CIAO2B, FASLG, OR4S2, PIGN, PRKAR2A, PSMD10, RASGRF1, SH3KBP1, SMPD4, SSRP1, UNC79

Column: pcbi.1004765.s016.xlsx-A_Reactome_gene_lists-Unnamed_580
Genes (12): FAR1, FBXW7, OR1F1, OR4X1, PIGO, PRKAR2B, PSMD11, RASGRF2, SH3RF1, SP1, STAT1, UNC80

Column: pcbi.1004765.s016.xlsx-A_Reactome_gene_lists-Unnamed_581
Genes (11): FAR2, FCER2, OR4X2, PIGP, PRKCA, PSMD12, RASGRP1, SHC1, SPHK1, STAT3, WNK1

Column: pcbi.1004765.s016.xlsx-A_Reactome_gene_lists-Unnamed_582
Genes (12): FASN, FER, IGL, OR51A2, PIGQ, PRKCD, PSMD13, RASGRP3, SIGLEC1, SPHK2, STAT5A, WNK2

Column: pcbi.1004765.s016.xlsx-A_Reactome_gene_lists-Unnamed_583
Genes (12): FBP1, FES, OR1G1, OR51A4, PIGS, PRKCE, PSMD14, RASGRP4, SIGLEC10, SPTLC1, STAT5B, WNK3

Column: pcbi.1004765.s016.xlsx-A_Reactome_gene_lists-Unnamed_584
Genes (13): FBP2, FFAR1, IGLL5, OR1I1, OR51A7, PIGT, PRKCG, PSMD2, RBPJ, SIGLEC11, SPTLC2, STRA6, WNK4

Column: pcbi.1004765.s016.xlsx-A_Reactome_gene_lists-Unnamed_585
Genes (12): FDFT1, FFAR2, OR1J1, OR51B2, PIGU, PRKCQ, PSMD3, RBX1, SIGLEC12, SPTLC3, STX1A, WWP1

Column: pcbi.1004765.s016.xlsx-A_Reactome_gene_lists-Unnamed_586
Genes (11): FDPS, FFAR3, OR1J2, OR51B4, PIGV, PRKCSH, PSMD4, RDX, SIGLEC5, SQLE, STX1B

Column: pcbi.1004765.s016.xlsx-A_Reactome_gene_lists-Unnamed_587
Genes (11): FDX1, FFAR4, OR1J4, OR51B5, PIGW, PRKDC, PSMD5, RELA, SIGLEC6, SRD5A1, SUPT16H

Column: pcbi.1004765.s016.xlsx-A_Reactome_gene_lists-Unnamed_588
Genes (11): FDX2, FGA, OR1K1, OR51B6, PIGX, PROS1, PSMD6, RGMA, SIGLEC7, SRD5A2, SUPT4H1

Column: pcbi.1004765.s016.xlsx-A_Reactome_gene_lists-Unnamed_589
Genes (11): FDXR, FGB, OR1L1, OR51D1, PLA2G4B, PRSS2, PSMD7, RGMB, SIGLEC8, SRD5A3, SUPT5H

Column: pcbi.1004765.s016.xlsx-A_Reactome_gene_lists-Unnamed_590
Genes (11): FECH, FGD1, OR1L3, OR51E1, PLA2G7, PRSS3, PSMD8, RHOA, SIGLEC9, SREBF1, SV2A

Column: pcbi.1004765.s016.xlsx-A_Reactome_gene_lists-Unnamed_591
Genes (11): FFAR1, FGD2, OR1L4, OR51E2, PLAUR, PSMA1, PSMD9, RHOB, SIPA1, SREBF2, SV2B

Column: pcbi.1004765.s016.xlsx-A_Reactome_gene_lists-Unnamed_592
Genes (11): FGD3, FGF21, OR1L6, OR51F1, PLG, PSMA2, PSME1, RHOC, SKP1, STAR, SV2C

Column: pcbi.1004765.s016.xlsx-A_Reactome_gene_lists-Unnamed_593
Genes (11): FGD4, FH, OR1L8, OR51F2, PML, PSMA3, PSME2, RHOG, SKP2, STARD4, SYT1

Column: pcbi.1004765.s016.xlsx-A_Reactome_gene_lists-Unnamed_594
Genes (11): FGF1, FHL2, OR1M1, OR51G1, PMM1, PSMA4, PSME3, RND1, SLAMF6, STARD5, SYT2

Column: pcbi.1004765.s016.xlsx-A_Reactome_gene_lists-Unnamed_595
Genes (11): FGF10, FIG4, OR1N1, OR51G2, PMM2, PSMA5, PSME4, ROBO1, SLAMF7, STARD6, SYVN1

Column: pcbi.1004765.s016.xlsx-A_Reactome_gene_lists-Unnamed_596
Genes (10): FGF16, FLAD1, OR1N2, PMPCA, PSMA6, PSMF1, ROBO2, SMURF1, STS, TAF1

Column: pcbi.1004765.s016.xlsx-A_Reactome_gene_lists-Unnamed_597
Genes (10): FGF17, FMO1, OR51I1, PMPCB, PSMA7, PTBP1, ROBO3, SMURF2, SULT2A1, TAF10

Column: pcbi.1004765.s016.xlsx-A_Reactome_gene_lists-Unnamed_598
Genes (11): FGF18, FMO2, OR1Q1, OR51I2, POFUT2, PSMA8, PTEN, ROCK1, SOCS1, SUMF1, TAF11

Column: pcbi.1004765.s016.xlsx-A_Reactome_gene_lists-Unnamed_599
Genes (10): CAVIN1, FGF19, FMO3, OR1S1, POM121, PSMB1, ROCK2, SOCS3, SUMF2, TAF12

Column: pcbi.1004765.s016.xlsx-A_Reactome_gene_lists-Unnamed_600
Genes (11): FGF2, FMOD, OR1S2, OR51L1, POMC, PSMB10, PUS1, RPS27A, SOS1, SYNJ1, TAF13

Column: pcbi.1004765.s016.xlsx-A_Reactome_gene_lists-Unnamed_601
Genes (11): FGF20, FOLH1, OR2A1, OR51M1, PPP2R5B, PSMB11, PUS7, RPS6KA1, SPSB1, SYNJ2, TAF1L

Column: pcbi.1004765.s016.xlsx-A_Reactome_gene_lists-Unnamed_602
Genes (8): FGF22, OR2A12, OR51Q1, PPP6C, PSMB2, RPS6KA2, SPSB2, TAF2

Column: pcbi.1004765.s016.xlsx-A_Reactome_gene_lists-Unnamed_603
Genes (11): FGF23, FPGS, OR2A14, OR51S1, PPP6R1, PSMB3, QTRT1, RPS6KA3, SPSB4, TAF3, TBL1X

Column: pcbi.1004765.s016.xlsx-A_Reactome_gene_lists-Unnamed_604
Genes (11): FGF3, FTCD, OR2A2, OR51T1, PPP6R3, PSMB4, QTRT2, RPS6KA4, SPTBN2, TAF4, TBL1XR1

Column: pcbi.1004765.s016.xlsx-A_Reactome_gene_lists-Unnamed_605
Genes (11): FGF4, FXN, OR2A25, OR51V1, PREB, PSMB5, RAE1, RPS6KA5, SRC, TAF4B, TBXAS1

Column: pcbi.1004765.s016.xlsx-A_Reactome_gene_lists-Unnamed_606
Genes (11): FGF5, G0S2, OR2A4, OR52A1, PRKCSH, PSMB6, RAN, RPS6KA6, SRMS, TAF5, TEAD1

Column: pcbi.1004765.s016.xlsx-A_Reactome_gene_lists-Unnamed_607
Genes (11): FGF6, G6PC1, IKBKB, OR2A5, PRL, PSMB7, RANBP2, RRAS, STIM1, TAF6, TEAD2

Column: pcbi.1004765.s016.xlsx-A_Reactome_gene_lists-Unnamed_608
Genes (12): FGF7, G6PC2, IKBKE, OR2A7, OR52A5, PROC, PSMB8, RARA, RXRA, STUB1, TAF9, TEAD3

Column: pcbi.1004765.s016.xlsx-A_Reactome_gene_lists-Unnamed_609
Genes (12): FGF8, G6PC3, IKBKG, OR2AE1, OR52B2, PROS1, PSMB9, RARB, SALL4, SYK, TAF9B, TEAD4

Column: pcbi.1004765.s016.xlsx-A_Reactome_gene_lists-Unnamed_610
Genes (12): FGF9, G6PD, IL17RD, OR2AG1, OR52B4, PROZ, PSMC1, RARG, SCN10A, TAB2, TBL1X, TECR

Column: pcbi.1004765.s016.xlsx-A_Reactome_gene_lists-Unnamed_611
Genes (12): FGFBP1, GAA, IL18, OR2AG2, OR52B6, PSMC2, RAB1A, RARS1, SCN11A, TAP1, TBL1XR1, TECRL

Column: pcbi.1004765.s016.xlsx-A_Reactome_gene_lists-Unnamed_612
Genes (12): FGFBP2, GALC, IL1A, OR2AJ1, OR52D1, PSMC3, RAB1B, RARS2, SCN1A, TAP2, TBP, TGS1

Column: pcbi.1004765.s016.xlsx-A_Reactome_gene_lists-Unnamed_613
Genes (12): FGFBP3, GALE, IL1B, OR2AK2, OR52E1, PSMC4, RAB27A, RBBP4, SCN1B, TAPBP, TCEA1, THEM4

Column: pcbi.1004765.s016.xlsx-A_Reactome_gene_lists-Unnamed_614
Genes (11): ELOC, FGFR1, GALK1, IL1R1, OR2AP1, OR52E2, PSMC5, RAD21, RBBP7, SCN2A, THEM5

Column: pcbi.1004765.s016.xlsx-A_Reactome_gene_lists-Unnamed_615
Genes (11): ELOB, FGFR2, GALT, IL1R2, OR2AT4, OR52E4, PSMC6, RAD52, RBL1, SCN2B, TIAM2

Column: pcbi.1004765.s016.xlsx-A_Reactome_gene_lists-Unnamed_616
Genes (12): ELOA, FGFR3, GAMT, IL1RAP, OR2B11, OR52E5, PSMD1, RAE1, RBM5, SCN3A, TM7SF2, TRA

Column: pcbi.1004765.s016.xlsx-A_Reactome_gene_lists-Unnamed_617
Genes (12): FGFR4, GAPDH, IL1RN, OR2B2, OR52E6, PSMD10, RANBP2, RBM8A, SCN3B, TCF7L2, TNFRSF21, TRB

Column: pcbi.1004765.s016.xlsx-A_Reactome_gene_lists-Unnamed_618
Genes (12): FGG, GAPDHS, IL2, OR2B3, OR52E8, PSMD11, RBMX, REN, SCN4A, TCN2, THEM4, TPTE

Column: pcbi.1004765.s016.xlsx-A_Reactome_gene_lists-Unnamed_619
Genes (12): GART, IL2RA, OR2B6, OR52H1, PSMD12, RBPJ, RFT1, SCN4B, TGFB1, TNFRSF14, TPTE2, VEGFD

Column: pcbi.1004765.s016.xlsx-A_Reactome_gene_lists-Unnamed_620
Genes (12): FKBP1A, GATM, IL2RB, OR2B8, OR52I1, PSMD13, RHEB, RING1, SCN5A, TGFBR1, TNRC6A, TRIB3

Column: pcbi.1004765.s016.xlsx-A_Reactome_gene_lists-Unnamed_621
Genes (11): FLNA, GBA1, IL2RG, OR2C1, OR52I2, PSMD14, RNF168, SCN7A, TGFBR2, TNRC6B, TXNRD1

Column: pcbi.1004765.s016.xlsx-A_Reactome_gene_lists-Unnamed_622
Genes (12): FLT1, GBA2, IL3, OR2C3, OR52J3, PSMD2, RNF111, RNF2, SCN8A, TICAM1, TNRC6C, UGCG

Column: pcbi.1004765.s016.xlsx-A_Reactome_gene_lists-Unnamed_623
Genes (12): FLT4, GBA3, IL3RA, OR2D2, OR52K1, PSMD3, RNGTT, RPA1, SCN9A, TIRAP, TPP2, UGT1A9

Column: pcbi.1004765.s016.xlsx-A_Reactome_gene_lists-Unnamed_624
Genes (12): FMNL1, GBE1, IL5, NCOR2, OR2D3, OR52K2, PSMD4, RNMT, RPL10, SDC2, TLR1, VAC14

Column: pcbi.1004765.s016.xlsx-A_Reactome_gene_lists-Unnamed_625
Genes (12): FMNL2, GC, IL5RA, OR2F1, OR52L1, PSMD5, RNPC3, RPL10A, SDCBP, TLR10, TRAF6, VAPA

Column: pcbi.1004765.s016.xlsx-A_Reactome_gene_lists-Unnamed_626
Genes (11): FMNL3, GCDH, IL6, OR2F2, PSMD6, RNPS1, RPL11, SEMA3A, TLR2, TRAF7, VAPB

Column: pcbi.1004765.s016.xlsx-A_Reactome_gene_lists-Unnamed_627
Genes (12): FN1, GCG, IL6R, OR2G2, OR52M1, PSMD7, RORA, RPL12, SEMA3E, TLR3, TRAT1, WWTR1

Column: pcbi.1004765.s016.xlsx-A_Reactome_gene_lists-Unnamed_628
Genes (11): FNTA, GCGR, IL6ST, OR2G3, OR52N1, PSMD8, RORB, RPL13, SEMA4A, TLR4, YAP1

Column: pcbi.1004765.s016.xlsx-A_Reactome_gene_lists-Unnamed_629
Genes (10): FNTB, GCH1, IL7, OR2G6, OR52N2, PSMD9, RORC, RPL13A, SEMA4D, TLR5

Column: pcbi.1004765.s016.xlsx-A_Reactome_gene_lists-Unnamed_630
Genes (11): FOXH1, GCHFR, IL7R, OR2H1, OR52N4, PSME1, RPL10, RPL14, SEMA5A, TLR6, TREM1

Column: pcbi.1004765.s016.xlsx-A_Reactome_gene_lists-Unnamed_631
Genes (11): FOXO1, GCK, INPP5D, OR2H2, OR52N5, PSME2, RPL10A, RPL15, SEMA6A, TNKS, TREM2

Column: pcbi.1004765.s016.xlsx-A_Reactome_gene_lists-Unnamed_632
Genes (11): FOXO3, GCKR, INPPL1, OR2I1, OR52P1, PSME3, RPL11, RPL17, SEMA6D, TNKS2, TREML1

Column: pcbi.1004765.s016.xlsx-A_Reactome_gene_lists-Unnamed_633
Genes (11): FOXO4, GCLC, IP6K2, OR2J1, OR52R1, PSME4, RPL12, RPL18, SEMA7A, TPR, TREML2

Column: pcbi.1004765.s016.xlsx-A_Reactome_gene_lists-Unnamed_634
Genes (11): FPR1, GCLM, IQGAP1, OR2J2, OR52W1, PSMF1, RPL13, RPL18A, SH3GL2, TRAF3, TREML4

Column: pcbi.1004765.s016.xlsx-A_Reactome_gene_lists-Unnamed_635
Genes (10): FPR2, GCSH, IRAK1, OR2J3, PSTPIP1, RPL13A, RPL19, SHB, TRAT1, TRIB3

Column: pcbi.1004765.s016.xlsx-A_Reactome_gene_lists-Unnamed_636
Genes (11): FPR3, GDA, IRAK2, OR2K2, OR56A1, PTEN, RPL14, RPL21, SHC1, TRIM11, TRIM24

Column: pcbi.1004765.s016.xlsx-A_Reactome_gene_lists-Unnamed_637
Genes (11): FRAT1, GGCT, IRAK3, OR2L13, OR56A3, PTK2, RPL15, RPL22, SHC2, TRIM21, TSC2

Column: pcbi.1004765.s016.xlsx-A_Reactome_gene_lists-Unnamed_638
Genes (11): FRAT2, GGPS1, IRAK4, OR2L2, OR56A4, PTPN11, RPL17, RPL23, SHC3, TRIM32, TSG101

Column: pcbi.1004765.s016.xlsx-A_Reactome_gene_lists-Unnamed_639
Genes (11): FRS2, GGT1, IRF1, OR2L3, OR56A5, PTPRA, RPL18, RPL23A, SIAH1, TRIM36, TTF1

Column: pcbi.1004765.s016.xlsx-A_Reactome_gene_lists-Unnamed_640
Genes (11): FRS3, IRF2, LOC102724197, OR2L5, OR56B1, PYCARD, RPL18A, RPL24, SIAH2, TRIM37, TTR

Column: pcbi.1004765.s016.xlsx-A_Reactome_gene_lists-Unnamed_641
Genes (10): FSHB, IRF3, OR2L8, OR56B2, RAC1, RPL19, RPL26, SLC2A2, TRIM39, TXNRD1

Column: pcbi.1004765.s016.xlsx-A_Reactome_gene_lists-Unnamed_642
Genes (11): FSHR, GGT5, IRF4, OR2M2, OR56B4, RAF1, RPL21, RPL26L1, SLC2A4, TRIM41, UBA52

Column: pcbi.1004765.s016.xlsx-A_Reactome_gene_lists-Unnamed_643
Genes (11): FST, GGT6, IRF5, OR2M3, OR5A1, RAP1A, RPL22, RPL27, SLIT1, TRIM50, UBB

Column: pcbi.1004765.s016.xlsx-A_Reactome_gene_lists-Unnamed_644
Genes (11): FSTL1, GGT7, IRF6, OR2M4, OR5A2, RAP1B, RPL23, RPL27A, SLIT2, TRIM63, UBC

Column: pcbi.1004765.s016.xlsx-A_Reactome_gene_lists-Unnamed_645
Genes (9): FSTL3, IRF7, OR2M5, RAPGEF2, RPL23A, RPL28, SLIT3, TRIM69, VAMP1

Column: pcbi.1004765.s016.xlsx-A_Reactome_gene_lists-Unnamed_646
Genes (11): FURIN, GK, IRF8, OR2M7, OR5AC2, RASA1, RPL24, RPL29, SMAD2, TRIM71, VAMP2

Column: pcbi.1004765.s016.xlsx-A_Reactome_gene_lists-Unnamed_647
Genes (11): FUZ, GK2, IRF9, OR2S2, OR5AK2, RASA2, RPL26, RPL3, SMAD3, TRIM9, VAV1

Column: pcbi.1004765.s016.xlsx-A_Reactome_gene_lists-Unnamed_648
Genes (10): FYN, GK3, IRS1, OR2T1, RASA3, RPL26L1, RPL30, SMAD4, TRIP12, VCAN

Column: pcbi.1004765.s016.xlsx-A_Reactome_gene_lists-Unnamed_649
Genes (11): FZD1, GLA, IRS2, OR2T10, OR5AL1, RASA4, RPL27, RPL31, SMARCD3, TRPC1, VCP

Column: pcbi.1004765.s016.xlsx-A_Reactome_gene_lists-Unnamed_650
Genes (11): FZD10, GLB1, ISG15, OR2T11, OR5AN1, RASAL1, RPL27A, RPL32, SOS1, TSC2, VPS28

Column: pcbi.1004765.s016.xlsx-A_Reactome_gene_lists-Unnamed_651
Genes (11): FZD2, GLB1L, ISG20, OR2T12, OR5AP2, RASAL2, RPL28, RPL34, SOS2, TYROBP, VPS37A

Column: pcbi.1004765.s016.xlsx-A_Reactome_gene_lists-Unnamed_652
Genes (11): FZD3, GLCE, ITCH, OR2T2, OR5AR1, RASAL3, RPL29, RPL35, SOX2, UBA1, VPS37B

Column: pcbi.1004765.s016.xlsx-A_Reactome_gene_lists-Unnamed_653
Genes (11): FZD4, GLDC, ITGA2B, OR2T27, OR5AS1, RASGEF1A, RPL3, RPL35A, SPAG9, UBA3, VPS37C

Column: pcbi.1004765.s016.xlsx-A_Reactome_gene_lists-Unnamed_654
Genes (11): FZD5, GLIPR1, ITGA4, OR2T29, OR5AU1, RASGRF1, RPL30, RPL36, SPRED1, UBA5, VPS37D

Column: pcbi.1004765.s016.xlsx-A_Reactome_gene_lists-Unnamed_655
Genes (11): FZD6, GLO1, ITGAL, OR2T3, OR5B12, RASGRF2, RPL31, RPL36A, SPRED2, UBA52, VPS4A

Column: pcbi.1004765.s016.xlsx-A_Reactome_gene_lists-Unnamed_656
Genes (11): FZD7, GLP1R, ITGAM, OR2T33, OR5B17, RASGRP1, RPL32, RPL37, SPRED3, UBA6, VPS4B

Column: pcbi.1004765.s016.xlsx-A_Reactome_gene_lists-Unnamed_657
Genes (11): FZD8, GLRX, ITGAV, OR2T34, OR5B2, RASGRP2, RPL34, RPL37A, SPTA1, UBA7, VTA1

Column: pcbi.1004765.s016.xlsx-A_Reactome_gene_lists-Unnamed_658
Genes (11): FZD9, GLS, ITGB1, OR2T35, OR5B21, RASGRP3, RPL35, RPL38, SPTAN1, UBB, WNT3A

Column: pcbi.1004765.s016.xlsx-A_Reactome_gene_lists-Unnamed_659
Genes (11): GAB1, GLS2, ITGB2, OR2T4, OR5B3, RASGRP4, RPL35A, RPL39, SPTB, UBC, XPO1

Column: pcbi.1004765.s016.xlsx-A_Reactome_gene_lists-Unnamed_660
Genes (11): GAB2, GLTP, ITGB3, OR2T5, OR5C1, RBSN, RPL36, RPL3L, SPTBN1, UBE2A, XRCC4

Column: pcbi.1004765.s016.xlsx-A_Reactome_gene_lists-Unnamed_661
Genes (11): GABBR1, GLUD1, ITGB5, OR2T6, OR5D13, RBX1, RPL36A, RPL4, SPTBN2, UBE2B, XRCC5

Column: pcbi.1004765.s016.xlsx-A_Reactome_gene_lists-Unnamed_662
Genes (11): GABBR2, GLUD2, ITGB7, OR2T7, OR5D14, RELA, RPL37, RPL41, SPTBN4, UBE2C, XRCC6

Column: pcbi.1004765.s016.xlsx-A_Reactome_gene_lists-Unnamed_663
Genes (11): GAL, GLUL, ITK, OR2T8, OR5D16, RELB, RPL37A, RPL5, SPTBN5, UBE2D1, ZFYVE9

Column: pcbi.1004765.s016.xlsx-A_Reactome_gene_lists-Unnamed_664
Genes (11): GALR1, GLYAT, ITPR1, OR2V1, OR5D18, RICTOR, RPL38, RPL6, SRC, UBE2D2, ZMYM2

Column: pcbi.1004765.s016.xlsx-A_Reactome_gene_lists-Unnamed_665
Genes (10): GALR2, GLYATL1, ITPR2, OR2V2, OR5F1, RIPK1, RPL39, RPL7, SREBF1, UBE2D3

Column: pcbi.1004765.s016.xlsx-A_Reactome_gene_lists-Unnamed_666
Genes (9): GALR3, GLYATL2, ITPR3, OR2W1, RIPK2, RPL3L, RPL7A, SREBF2, UBE2D4

Column: pcbi.1004765.s016.xlsx-A_Reactome_gene_lists-Unnamed_667
Genes (10): GAS1, GLYATL3, JAK1, OR2W3, OR5H1, RIPK3, RPL4, RPL8, SRGAP1, UBE2E1

Column: pcbi.1004765.s016.xlsx-A_Reactome_gene_lists-Unnamed_668
Genes (9): DRC4, GM2A, JAK2, OR5H14, RNF125, RPL41, RPL9, SRGAP2, UBE2E2

Column: pcbi.1004765.s016.xlsx-A_Reactome_gene_lists-Unnamed_669
Genes (9): GAST, GMPR, JAK3, OR5H15, RNF135, RPL5, RPLP0, SRGAP3, UBE2E3

Column: pcbi.1004765.s016.xlsx-A_Reactome_gene_lists-Unnamed_670
Genes (10): GCG, GMPR2, JUN, OR2Y1, OR5H2, RNF216, RPL6, RPLP1, ST8SIA2, UBE2F

Column: pcbi.1004765.s016.xlsx-A_Reactome_gene_lists-Unnamed_671
Genes (10): GCGR, GMPS, KBTBD7, OR2Z1, OR5H6, RPL7, RPLP2, RPS27A, ST8SIA4, UBE2G1

Column: pcbi.1004765.s016.xlsx-A_Reactome_gene_lists-Unnamed_672
Genes (10): GDI1, GNA11, KEAP1, OR3A1, OR5I1, RPL7A, RPN1, RPS6KA1, STAT3, UBE2G2

Column: pcbi.1004765.s016.xlsx-A_Reactome_gene_lists-Unnamed_673
Genes (10): GDI2, GNA14, KIF11, OR3A2, OR5J2, RPL8, RPN2, RPS6KA2, STX1A, UBE2H

Column: pcbi.1004765.s016.xlsx-A_Reactome_gene_lists-Unnamed_674
Genes (10): GFAP, GNA15, KIF15, OR3A3, OR5K1, RPL9, RPS10, RPS6KA3, STX1B, UBE2J1

Column: pcbi.1004765.s016.xlsx-A_Reactome_gene_lists-Unnamed_675
Genes (9): GH1, GNAI1, KIF18A, OR5K2, RPLP0, RPS11, RPS6KA5, SYNGAP1, UBE2J2

Column: pcbi.1004765.s016.xlsx-A_Reactome_gene_lists-Unnamed_676
Genes (10): GH2, GNAI2, KIF20A, OR4A15, OR5K3, RPLP1, RPS12, RPS6KB2, TBL1X, UBE2K

Column: pcbi.1004765.s016.xlsx-A_Reactome_gene_lists-Unnamed_677
Genes (10): GHR, GNAQ, KIF22, OR4A16, OR5K4, RPLP2, RPS13, S100A12, TBL1XR1, UBE2L3

Column: pcbi.1004765.s016.xlsx-A_Reactome_gene_lists-Unnamed_678
Genes (10): GHRH, GNAS, KIF23, OR4A47, OR5L1, RPN1, RPS14, S100B, TCF12, UBE2L6

Column: pcbi.1004765.s016.xlsx-A_Reactome_gene_lists-Unnamed_679
Genes (9): GHRHR, GNB1, KIF26A, OR5L2, RPN2, RPS15, SAA1, TCF3, UBE2M

Column: pcbi.1004765.s016.xlsx-A_Reactome_gene_lists-Unnamed_680
Genes (10): GHRL, GNB2, KIF2A, OR4A5, OR5M1, RPP14, RPS15A, SARM1, TCF4, UBE2N

Column: pcbi.1004765.s016.xlsx-A_Reactome_gene_lists-Unnamed_681
Genes (9): CRIPTO, GHSR, GNB3, KIF2B, OR5M10, RPP21, RPS16, SHC1, UBE2O

Column: pcbi.1004765.s016.xlsx-A_Reactome_gene_lists-Unnamed_682
Genes (10): GIP, GNB4, KIF2C, OR4B1, OR5M11, RPP25, RPS17, SHC2, TEK, UBE2Q1

Column: pcbi.1004765.s016.xlsx-A_Reactome_gene_lists-Unnamed_683
Genes (10): GIPR, GNB5, KIF3A, OR4C11, OR5M3, RPP30, RPS18, SHC3, TGFB1, UBE2Q2

Column: pcbi.1004765.s016.xlsx-A_Reactome_gene_lists-Unnamed_684
Genes (10): GLI1, GNG10, KIF3B, OR4C12, OR5M8, RPP38, RPS19, SIGIRR, TGS1, UBE2R2

Column: pcbi.1004765.s016.xlsx-A_Reactome_gene_lists-Unnamed_685
Genes (10): GLI2, GNG11, KIF3C, OR4C13, OR5M9, RPP40, RPS2, SIGLEC14, TIAM1, UBE2S

Column: pcbi.1004765.s016.xlsx-A_Reactome_gene_lists-Unnamed_686
Genes (9): GLI3, GNG12, KIF4A, OR4C15, OR5P2, RPS20, SIGLEC15, TLN1, UBE2U

Column: pcbi.1004765.s016.xlsx-A_Reactome_gene_lists-Unnamed_687
Genes (10): GLP1R, GNG13, KIF4B, OR4C16, OR5P3, RPS10, RPS21, SIGLEC16, TNF, UBE2V1

Column: pcbi.1004765.s016.xlsx-A_Reactome_gene_lists-Unnamed_688
Genes (10): GLP2R, GNG2, KIF5A, OR4C3, OR8U3, RPS11, RPS23, SIKE1, TREM2, UBE2V2

Column: pcbi.1004765.s016.xlsx-A_Reactome_gene_lists-Unnamed_689
Genes (10): GMIP, GNG3, KIF5B, OR4C45, OR5T1, RPS12, RPS24, SIRPB1, TRIO, UBE2W

Column: pcbi.1004765.s016.xlsx-A_Reactome_gene_lists-Unnamed_690
Genes (10): GNA11, GNG4, KIF5C, OR4C46, OR5T2, RPS13, RPS25, SKP1, TRPC1, UBE2Z

Column: pcbi.1004765.s016.xlsx-A_Reactome_gene_lists-Unnamed_691
Genes (10): GNA12, GNG5, KIFAP3, OR4C5, OR5T3, RPS14, RPS26, SOCS1, TRPC3, UBE3A

Column: pcbi.1004765.s016.xlsx-A_Reactome_gene_lists-Unnamed_692
Genes (10): GNA13, GNG7, KIR2DL1, OR4C6, OR5V1, RPS15, RPS27, SOS1, TRPC4, UBE3B

Column: pcbi.1004765.s016.xlsx-A_Reactome_gene_lists-Unnamed_693
Genes (10): GNA14, GNG8, KIR2DL2, OR4D1, OR5W2, RPS15A, RPS27A, SPRED1, TRPC5, UBE3C

Column: pcbi.1004765.s016.xlsx-A_Reactome_gene_lists-Unnamed_694
Genes (10): GNA15, GNGT1, KIR2DL3, OR4D10, OR6A2, RPS16, RPS28, SPRED2, TRPC6, UBE4A

Column: pcbi.1004765.s016.xlsx-A_Reactome_gene_lists-Unnamed_695
Genes (10): GNAI1, GNGT2, KIR2DL4, OR4D11, OR6B1, RPS17, RPS29, SPRED3, TRPC7, UBOX5

Column: pcbi.1004765.s016.xlsx-A_Reactome_gene_lists-Unnamed_696
Genes (10): GNAI2, GNPAT, KIR2DS1, OR4D2, OR6B2, RPS18, RPS3, SPTA1, TSC22D1, UBR1

Column: pcbi.1004765.s016.xlsx-A_Reactome_gene_lists-Unnamed_697
Genes (10): GNAI3, GNS, KIR2DS2, OR4D5, OR6B3, RPS19, RPS3A, SPTAN1, TYROBP, UBR2

Column: pcbi.1004765.s016.xlsx-A_Reactome_gene_lists-Unnamed_698
Genes (10): GNAL, GOT1, KIR2DS4, OR4D6, OR6C1, RPS2, RPS4X, SPTB, UBA52, UBR4

Column: pcbi.1004765.s016.xlsx-A_Reactome_gene_lists-Unnamed_699
Genes (10): GNAO1, GOT2, KIR2DS5, OR4D9, OR6C2, RPS20, RPS4Y1, SPTBN1, UBB, UFL1

Column: pcbi.1004765.s016.xlsx-A_Reactome_gene_lists-Unnamed_700
Genes (9): GNAQ, GPAM, KIR3DL1, OR4E1, OR6C3, RPS21, RPS5, SPTBN2, UBC

Column: pcbi.1004765.s016.xlsx-A_Reactome_gene_lists-Unnamed_701
Genes (10): GNAS, GPAT2, KIR3DL2, OR4E2, OR6C4, RPS23, RPS6, SPTBN4, ULBP1, UNC5A

Column: pcbi.1004765.s016.xlsx-A_Reactome_gene_lists-Unnamed_702
Genes (10): GNAT1, GPC1, KIR3DS1, OR4F15, OR6C6, RPS24, RPS7, SPTBN5, ULBP3, UNC5B

Column: pcbi.1004765.s016.xlsx-A_Reactome_gene_lists-Unnamed_703
Genes (10): GNAT2, GPC2, KIT, OR4F17, OR6C65, RPS25, RPS8, SRC, UNC5C, VASP

Column: pcbi.1004765.s016.xlsx-A_Reactome_gene_lists-Unnamed_704
Genes (10): GNAT3, GPC3, KITLG, OR4F21, OR6C68, RPS26, RPS9, STAT6, UNC5D, VAV1

Column: pcbi.1004765.s016.xlsx-A_Reactome_gene_lists-Unnamed_705
Genes (10): GNAZ, GPC4, KL, OR4F3, OR6C70, RPS27, RPSA, SUGT1, VASP, VCAM1

Column: pcbi.1004765.s016.xlsx-A_Reactome_gene_lists-Unnamed_706
Genes (9): GNB1, GPC5, KLB, OR6C74, RPS27A, SAA1, SYK, VAV2, VHL

Column: pcbi.1004765.s016.xlsx-A_Reactome_gene_lists-Unnamed_707
Genes (10): DCAF1, GNB2, GPC6, KLC1, OR4F5, OR6C75, RPS28, SAE1, SYNGAP1, VAV3

Column: pcbi.1004765.s016.xlsx-A_Reactome_gene_lists-Unnamed_708
Genes (10): GPCPD1, KLC2, OR4F6, OR6C76, RACK1, RPS29, SAMM50, TAB1, VCL, WAS

Column: pcbi.1004765.s016.xlsx-A_Reactome_gene_lists-Unnamed_709
Genes (10): GNB3, GPD1, KLC3, OR4K1, OR6F1, RPS3, SAR1B, TAB2, VEGFA, WSB1

Column: pcbi.1004765.s016.xlsx-A_Reactome_gene_lists-Unnamed_710
Genes (10): GNB4, GPD1L, KLC4, OR4K13, OR6J1, RPS3A, SBSPON, TAB3, VWF, WWP1

Column: pcbi.1004765.s016.xlsx-A_Reactome_gene_lists-Unnamed_711
Genes (10): GNB5, GPD2, KLHL13, OR4K14, OR6K2, RPS4X, SCFD1, TANK, WASL, YES1

Column: pcbi.1004765.s016.xlsx-A_Reactome_gene_lists-Unnamed_712
Genes (10): GNG10, GPHN, KLHL20, OR4K15, OR6K3, RPS4Y1, SCMH1, TAX1BP1, WDR83, YWHAB

Column: pcbi.1004765.s016.xlsx-A_Reactome_gene_lists-Unnamed_713
Genes (10): GNG11, GPI, KLHL21, OR4K17, OR6K6, RPS5, SEC11A, TBK1, WNT1, YWHAZ

Column: pcbi.1004765.s016.xlsx-A_Reactome_gene_lists-Unnamed_714
Genes (10): GNG12, GPT, KLHL9, OR4K2, OR6M1, RPS6, SEC11C, TEC, WNT10B, ZAP70

Column: pcbi.1004765.s016.xlsx-A_Reactome_gene_lists-Unnamed_715
Genes (10): GNG13, GPT2, KLRB1, OR4K3, OR6N1, RPS7, SEC13, TEK, YES1, ZBTB16

Column: pcbi.1004765.s016.xlsx-A_Reactome_gene_lists-Unnamed_716
Genes (9): GNG2, GPX1, KLRC1, OR4K5, OR6N2, RPS8, SEC16A, THEM4, YWHAB

Column: pcbi.1004765.s016.xlsx-A_Reactome_gene_lists-Unnamed_717
Genes (9): GNG3, GPX2, KLRC2, OR4L1, OR6P1, RPS9, SEC16B, TICAM1, ZIC3

Column: pcbi.1004765.s016.xlsx-A_Reactome_gene_lists-Unnamed_718
Genes (9): GNG4, GPX4, KLRD1, OR4M1, OR6Q1, RPSA, SEC22A, TICAM2, ZSCAN10

Column: pcbi.1004765.s016.xlsx-A_Reactome_gene_lists-Unnamed_719
Genes (8): GNG5, GRHL1, KLRF1, OR4M2, OR6S1, RPTOR, SEC22B, TIRAP

Column: pcbi.1004765.s016.xlsx-A_Reactome_gene_lists-Unnamed_720
Genes (8): CNOT9, GNG7, GRHPR, KLRG1, OR4N2, OR6T1, SEC22C, TLN1

Column: pcbi.1004765.s016.xlsx-A_Reactome_gene_lists-Unnamed_721
Genes (8): GNG8, GSR, KLRK1, OR4N4, OR6V1, RRAGA, SEC23A, TLR1

Column: pcbi.1004765.s016.xlsx-A_Reactome_gene_lists-Unnamed_722
Genes (8): GNGT1, GSS, KPNA1, OR4N5, OR6X1, RRAGB, SEC23IP, TLR10

Column: pcbi.1004765.s016.xlsx-A_Reactome_gene_lists-Unnamed_723
Genes (8): GNGT2, GSTA1, KPNA2, OR4P4, OR6Y1, RRAGC, SEC24A, TLR2

Column: pcbi.1004765.s016.xlsx-A_Reactome_gene_lists-Unnamed_724
Genes (8): GNRH1, GSTA2, KPNA3, OR4Q2, OR7A10, RRAGD, SEC24B, TLR3

Column: pcbi.1004765.s016.xlsx-A_Reactome_gene_lists-Unnamed_725
Genes (8): GNRH2, GSTA3, KPNA4, OR4Q3, OR7A17, RRM2B, SEC24C, TLR4

Column: pcbi.1004765.s016.xlsx-A_Reactome_gene_lists-Unnamed_726
Genes (7): GNRHR, GSTA4, KPNA5, OR4S1, RRN3, SEC24D, TLR5

Column: pcbi.1004765.s016.xlsx-A_Reactome_gene_lists-Unnamed_727
Genes (7): GSTA5, KPNA7, OR4S2, OR7A5, RRP8, SEC31A, TLR6

Column: pcbi.1004765.s016.xlsx-A_Reactome_gene_lists-Unnamed_728
Genes (8): GOPC, GSTK1, KPNB1, OR4X1, OR7C1, RTCB, SEC61A1, TLR7

Column: pcbi.1004765.s016.xlsx-A_Reactome_gene_lists-Unnamed_729
Genes (8): GPBAR1, GSTM1, KRAS, OR4X2, OR7C2, RUNX2, SEC61A2, TLR8
